Paper: PMC3899236
Source: Rummagene, which extracts columns of genes from supplementary tables. Genes are given as human symbols even where the study used another organism, and not in the table's order.

Column: pone.0086227.s002.xlsx-Feuil1-region_or_gene
Caption: aligned on goat scaffolds and all but three were found in the previous selection (**Table S2**)  SNPs in PRNP, casein and DGAT1 genes. For each SNP, exon number, flanking sequence and variant, scaffold name, position on the scaffold and ss number in dbSNP are indicated.(XLSX)  Click here for additional data file
Genes (5): CSN1S1, CSN2, CSN3, DGAT1, PRNP
